Paper: PMC6291168
Gene lists read by software from the paper's tables and supplementary files (Rummagene). Names were converted to human gene symbols, whatever the organism studied; row order is not kept.

Column: pgen.1007826.s015.xlsx-Sheet1-Unnamed_3
Caption: minor patterns (S3 Fig). The list of genes in each pattern is also shown (**S1 Table**)  List of genes in each regulation pattern in S3 Fig.(XLSX)  Click here for additional data file
Genes (1175): A2M, AADAC, AAGAB, ABAT, ABCA8, ABCB6, ABCC3, ABCG2, ABHD15, ABHD3, ABI3, ABI3BP, ABLIM1, ABLIM3, ACAA2, ACAT2, ACE, ACKR3, ACP5, ACSM3, ACTA2, ADA, ADAM23, ADAMTS1, ADAMTS9, ADCY3, ADCY7, ADGRB2, ADGRF5, ADGRG1, ADIRF, ADK, ADORA2B, ADSS1, AEBP1, AFAP1L1, AHI1, AIF1, AIFM2, AIG1, AK5, AKAP12, AKR1B1, AKR1B10, AKR1C1, AKR1C3, ALCAM, ALDH1A3, ALDH3A2, ALDH3B1, ALDH6A1, ALDOC, AMIGO2, AMMECR1, AMPD3, AMPH, ANGPTL4, ANKRD37, ANKRD55, ANKRD6, ANLN, ANO2, ANOS1, ANP32A, ANP32E, ANTXR1, ANXA10, AOX1, APLN, APOBEC3G, APOE, APOL1, AQP1, AQP3, ARHGAP26, ARHGAP27, ARHGAP42, ARHGEF40, ARL4C, ARL5B, ARL6IP1, ARMC9, ARPP19, ARRB1, ARRDC4, ARSD, ASAP3, ASB9, ASGR1, ASPH, ASPM, ASS1, ATAD2, ATF3, ATP13A3, ATP2C1, ATP8A1, ATPSCKMT, AVPI1, AXL, B3GALNT1, B3GNT9, BAALC, BAG2, BAMBI, BBLN, BBS4, BBS9, BBX, BCHE, BCL2A1, BCL2L11, BDNF, BEX1, BEX2, BFSP1, BHLHE41, BIRC3, BIRC5, BMAL2, BMERB1, BMP1, BMP2, BMP4, BRWD1, BST2, BTN3A1, BTN3A2, BTN3A3, BUB1, BUB1B, C11orf24, C11orf96, C12orf75, C17orf58, C1R, C1S, C1orf21, C3, C3orf52, CA12, CA5B, CABYR, CADM1, CALCRL, CALD1, CAND1, CAPG, CARD11, CASP1, CAVIN2, CBR3, CCDC28A, CCDC68, CCDC69, CCDC80, CCL2, CCL20, CCL26, CCL5, CCNA1, CCNA2, CCNB1, CCNB2, CCND1, CCND2, CCNO, CCPG1, CCRL2, CD164, CD274, CD34, CD44, CD55, CD69, CD82, CDC20, CDCA3, CDCA7, CDCP1, CDH11, CDH2, CDH5, CDK1, CDK14, CDK19, CDKN1C, CDKN2C, CDO1, CEACAM1, CEBPB, CEBPD, CELSR1, CEMIP2, CENPE, CENPF, CENPN, CENPV, CEP112, CEP55, CEP68, CEP70, CFAP68, CFAP69, CFB, CFLAR, CH25H, CHD6, CHN2, CHRNA1, CHRNA6, CHST1, CHST15, CHST3, CILK1, CKB, CKS2, CLDN1, CLDN12, CLDN14, CLDN5, CLDN7, CLEC11A, CLEC1A, CLEC1B, CLIP4, CLPB, CLU, CMPK2, CMTM7, CNN1, CNOT6L, COG6, COL12A1, COL13A1, COL1A2, COL21A1, COL3A1, COL4A6, COL8A2, COQ10B, COXFA4L3, CPA3, CPA4, CPAP, CPE, CPNE3, CRAT, CREB3, CREB3L1, CREG1, CRHBP, CROT, CRTAC1, CRY2, CRYAB, CSF2, CSF3, CSGALNACT1, CTH, CTSK, CTSS, CTSV, CUL4A, CUL4B, CXADR, CXCL1, CXCL10, CXCL11, CXCL2, CXCL3, CXCL5, CXCL6, CXCL8, CXCR4, CYB561, CYB561D2, CYB5R2, CYBRD1, CYFIP2, CYP1B1, CYP27B1, CYP2U1, CYTL1, DACH1, DALRD3, DCN, DDIT3, DDX52, DDX6, DDX60, DEDD2, DENND1A, DERL2, DHCR24, DHCR7, DHDDS, DHRS9, DIO2, DIPK1A, DIPK2B, DKK1, DKK3, DLC1, DLGAP5, DLL4, DMD, DNAJC12, DNAJC6, DNER, DOCK9, DOK5, DPY19L1, DPYSL3, DR1, DSE, DSN1, DST, DTNA, DUSP5, DYNLT3, DYRK3, DYSF, E2F8, EAF2, EBI3, ECHDC3, ECM1, EDN1, EDNRA, EDNRB, EEA1, EFCAB14, EFNA1, EFNB2, EGFR, EIF2AK2, ELAPOR1, ELL3, ELOVL4, ELOVL6, EMP2, ENO2, ENOSF1, ENOX1, ENPP2, ENSA, ENTPD1, ENTREP1, EPHB6, EPS8, EPSTI1, ERAP1, EREG, ERN2, ESAM, ESM1, ESPL1, ETV1, ETV5, EVA1B, EVI2B, EXTL3, F12, F2RL1, F3, F5, FABP3, FABP4, FAH, FAM124B, FAM167A, FAM174B, FAM174C, FAM20C, FAM229B, FAM234B, FAM43A, FAM8A1, FAR2, FAT4, FBN2, FBXL16, FBXO32, FEM1B, FGF2, FHDC1, FLT4, FN1, FOXF1, FRAS1, FRAT1, FRMD4B, FRY, FSCN1, FST, FUCA1, FUNDC2, FUT8, FZD2, G0S2, G6PD, GAB1, GABBR2, GALNT12, GAREM1, GATAD2A, GCA, GCAT, GCH1, GDF3, GDPD5, GEM, GFPT1, GFPT2, GIPC2, GIT2, GJA4, GLA, GLCCI1, GLDC, GLIPR2, GLRB, GLS, GLTP, GMFG, GNA14, GNE, GOLT1B, GPC1, GPC5, GPNMB, GPR160, GPR4, GPRC5A, GPRC5B, GPSM2, GRAMD2B, GREM1, GTF2H2, GUCY1A1, GXYLT1, H2AC6, H2BC5, HACL2, HAPLN3, HAS3, HCFC1R1, HDAC9, HDDC2, HELZ, HEMK2, HERC5, HERC6, HES1, HEY1, HEY2, HIRIP3, HJURP, HK2, HLA-B, HLA-C, HLA-DPB1, HLA-F, HLA-G, HMGA1, HMGA2, HMGB2, HMGCS1, HMMR, HMOX1, HNRNPC, HOMER1, HOPX, HOXA1, HOXD1, HOXD3, HPS3, HPSE, HSD11B1, HSD17B11, HSD17B14, HSD17B8, HSPA2, HSPB8, HSPG2, HTR2B, ICAM1, ICAM3, ID1, ID2, IDS, IER3IP1, IFI27, IFI35, IFI44, IFI44L, IFI6, IFIH1, IFIT1, IFIT2, IFIT5, IFITM1, IFT25, IGF2, IGF2BP1, IGFBP1, IGFBP3, IGFBP4, IGFBP5, IGFBP6, IL15, IL17D, IL18R1, IL1A, IL1B, IL1R1, IL1RAP, IL33, IL33R, IL3RA, IL6, IL6ST, IL7R, IMMP2L, IMP4, IMPA2, INA, INAFM1, INHBA, INIP, INSIG1, IP6K2, IQGAP2, IRAK3, IRF6, IRF7, IRS2, ISG15, ISG20, ITGA1, ITGA11, ITGA4, ITGA6, ITGB3, ITGB8, ITM2A, ITPR1, JAG2, JAK2, KALRN, KANK3, KBTBD11, KCNE3, KCNK1, KCTD12, KIAA0513, KIF20A, KIF21A, KIF23, KIF2C, KIF4A, KIT, KLF12, KLF2, KLF4, KLF9, KLHDC8B, KLHL15, KLHL3, KLRG1, KRT18, KRT7, KYNU, LAGE3, LAMB3, LAMC2, LAMP3, LAMTOR3, LARP6, LBH, LDB2, LDLR, LEPR, LGALS3BP, LGALSL, LGR4, LHX6, LIF, LIFR, LIMCH1, LIPG, LITAF, LMBR1, LMF2, LMNB1, LNPK, LNX1, LOC728392, LOX, LOXL1, LPAR1, LPAR6, LPL, LPXN, LRATD2, LRCH1, LRP4, LRRC17, LRRC23, LRRC32, LRRC8B, LSM3, LSM7, LSS, LST1, LURAP1L, LY6E, LYL1, LYRM1, LYSMD2, LYVE1, MACROD1, MAF, MAFF, MAGEF1, MAGEH1, MAGI1, MAL2, MALL, MAN1A2, MAN1C1, MANEAL, MAP1A, MAP2, MAP2K6, MAP3K2, MAP3K5, MAP3K8, MARCHF5, MBD1, MBD4, MCAM, MCCC2, MCTP1, MCUB, MED12, MEDAG, MEF2C, MEST, MEX3A, MFAP2, MFSD2A, MFSD6, MGARP, MICAL1, MICAL2, MINDY2, MIS18BP1, MITF, MMAB, MME, MMP1, MMP10, MOB1A, MOBP, MOSPD1, MOXD1, MPC1, MPZL2, MPZL3, MRC1, MRC2, MS4A6A, MSMO1, MT1E, MT1F, MT1G, MT1H, MT1HL1, MT1M, MT1X, MTMR11, MX1, MX2, MYH10, MYL9, MYLK, MYO5C, MYRIP, MZT1, N4BP2L1, N4BP2L2, NAAA, NACAD, NAMPT, NAP1L1, NAPA, NARF, NAV1, NAV3, NCAPG, NCEH1, NDC80, NDRG1, NDRG4, NEDD4L, NEDD9, NEFH, NEK2, NFATC2, NFIB, NFIL3, NFKBIA, NFKBIZ, NIBAN1, NID2, NLRC5, NOTCH2, NOTCH4, NOVA1, NPC1, NPR1, NPRL2, NR1H3, NRARP, NRCAM, NRG1, NT5C, NT5E, NUCKS1, NUDT1, NUDT15, NUPR1, NUSAP1, NXT1, OAS1, OAS2, OAS3, OASL, OCEL1, ODAM, ODF2, OGT, OLFML3, OS9, OSBPL3, OXNAD1, P3H2, P3H4, PABPC1L, PALLD, PAPLN, PARP14, PARP9, PAWR, PBK, PBLD, PCBP2, PCDH17, PCDH19, PCDH9, PCLAF, PCMTD1, PDCD1LG2, PDE2A, PDE4B, PDE4DIP, PDGFB, PDGFD, PDGFRL, PDK4, PDLIM4, PDLIM7, PDXK, PDZD2, PECR, PEG10, PGF, PGRMC2, PHF6, PHLDA2, PHTF2, PICALM, PID1, PIDD1, PIEZO2, PIGK, PIK3C2B, PIK3R3, PIM1, PIMREG, PIP4P2, PITPNM1, PKDCC, PKP2, PLA1A, PLA2G4C, PLAAT1, PLAT, PLAU, PLAUR, PLCL1, PLEK2, PLEKHA2, PLEKHA8, PLEKHG1, PLPP1, PLPP3, PLSCR1, PLXNA1, PLXNA2, PMAIP1, PMCH, PMEPA1, PMM1, PODXL, POGLUT3, POLM, POLR3G, PON2, POPDC3, POSTN, POU2F2, PPARA, PPFIBP2, PPIF, PPM1K, PPP1R16B, PRC1, PRKCH, PRR16, PRR5, PRSS2, PRTFDC1, PSMB9, PSME3, PSPH, PTCH1, PTGDS, PTGER4, PTGS2, PTHLH, PTN, PTPRD, PTPRE, PTPRJ, PTPRS, PXYLP1, PYCARD, QKI, QPCT, QTRT2, RAB18, RAB20, RAB23, RAB26, RAB27A, RAB2A, RAB33A, RAB38, RAB3B, RAC3, RACGAP1, RAD51AP1, RAPGEF3, RAPGEF4, RAPH1, RARRES1, RASD1, RASGRP3, RASIP1, RASL11B, RASSF2, RASSF4, RBM17, RBM39, RBP1, RCN3, RELN, REPS2, RGCC, RGMB, RGS17, RGS20, RGS3, RGS4, RHNO1, RHOB, RHOD, RHOQ, RIC1, RIGI, RIMKLB, RIPK2, RMND5A, RNASE4, RND1, RNF141, RNF144A, RNF7, RO60, ROBO4, ROGDI, RPGR, RPGRIP1L, RPL31, RPL39L, RPRD1A, RPS21, RPS23, RPS6KA2, RPS6KA3, RPS6KC1, RRAD, RRAGB, RRM2, RRP12, RTP4, S100A3, S100A4, SAC3D1, SACK1D, SATB1, SCAMP1, SCARA3, SCD, SCG5, SCN3B, SCPEP1, SDC1, SDC2, SEC22C, SEC63, SELE, SELENOI, SELENOM, SELP, SEMA3A, SEMA3C, SEMA3D, SEMA3F, SEMA3G, SENP6, SEPTIN4, SEPTIN8, SERINC2, SERPINB2, SERPIND1, SERPINI1, SERTAD2, SESN3, SETBP1, SETD7, SGMS2, SH2D3C, SH3BGR, SH3BGRL2, SHCBP1, SHISAL1, SIDT2, SKIL, SKP2, SLC10A3, SLC11A2, SLC15A3, SLC16A1, SLC16A4, SLC17A9, SLC18B1, SLC1A4, SLC22A23, SLC22A4, SLC25A1, SLC25A28, SLC25A30, SLC25A37, SLC27A3, SLC29A1, SLC30A3, SLC30A4, SLC31A1, SLC36A1, SLC40A1, SLC43A3, SLC46A3, SLC47A1, SLC67A1, SLC6A4, SLC7A2, SLC9A7, SLCO2B1, SLCO4A1, SMAP2, SMARCC1, SMC2, SMIM14, SNAI2, SNAP91, SNCAIP, SNRK, SNX13, SNX24, SOCS1, SOCS2, SOCS3, SORBS1, SORBS2, SORT1, SOWAHC, SOX18, SPAG4, SPHK1, SPINK5, SPINT2, SPNS2, SPP1, SPRY4, SPTSSA, SQLE, SRA1, SRD5A1, SRI, SRPRA, SRPX, SRSF11, SRXN1, SSR1, ST6GALNAC1, STAB1, STAM2, STAMBPL1, STAT1, STAT2, STC1, STC2, STEAP3, STK17B, STN1, SULF1, SULF2, SULT1B1, SUPT3H, SUPT7L, SV2A, SYNGR1, SYNGR3, SYNM, SYNPO2, SYT1, TAF5, TAGLN, TANC2, TAP2, TBC1D2, TBC1D5, TCEAL7, TCF4, TCN1, TCN2, TEAD4, TFDP2, TFEC, TFPI, TFPI2, TGFB1I1, TGFBI, TGFBR3, TGM2, THAP2, THBD, THBS2, THG1L, TIE1, TIGD7, TIMP3, TK2, TLR2, TLR3, TM7SF3, TMCC1, TMEFF2, TMEM106C, TMEM120A, TMEM156, TMEM158, TMEM163, TMEM223, TMEM35A, TMEM38B, TMEM45A, TMEM50B, TMEM64, TMEM8B, TMF1, TMOD1, TMPO, TMT1A, TMTC1, TNFAIP3, TNFAIP6, TNFAIP8, TNFRSF21, TNFSF13B, TNFSF18, TNFSF9, TOP1MT, TOP2A, TP53, TP53I11, TP53I3, TPD52, TPM1, TPM2, TPX2, TRAPPC1, TREX1, TRIM14, TRIM16, TRPC1, TRPC4, TRPV2, TSPAN18, TSPAN8, TTC29, TTK, TUBA4A, TUFT1, TULP4, TWSG1, UBE2C, UBE2L6, UBL3, UCHL1, UCP2, UHMK1, USP18, USP40, VASH1, VCAM1, VCAN, VEGFA, VEGFC, VWA5A, VWF, WDR24, WDR55, WSB1, WTAP, WWP1, YIF1A, YPEL1, YTHDF1, YWHAH, ZBED1, ZBTB25, ZCCHC24, ZFP36L2, ZMAT1, ZMAT3, ZNF107, ZNF185, ZNF331, ZNF362, ZNF395, ZNF462, ZNF467, ZNF655, ZNF703, ZNF706, ZNF804A, ZNF85, ZNRF1, ZSCAN16, ZWINT

Column: pgen.1007826.s017.xlsx-Sheet1-Unnamed_0
Caption: indicated that mesenchymal-related genes involving TAGLN, COL1A1, and SNAI2 are potential targets of miR-126 (**S3 Table**)  Result of mirDIP target prediction.(XLSX)  Click here for additional data file
Genes (10): ACTA2, CDH2, CNN1, COL1A2, COL3A1, FN1, S100A4, SNAI2, TAGLN, VCAN

Column: pgen.1007826.s016.xlsx-Sheet1-ACAA2
Caption: siERG or siFLI1 alone. Finally, 293 candidate genes were commonly listed (S7A Fig and **S2 Table**)  List of candidate coding genes responsible for regulating EndMT.(XLSX)  Click here for additional data file
Genes (28): ACE, ACVRL1, ADAMTS18, ADCY4, AFAP1L1, AIG1, ALDH6A1, ANP32A, APLN, AQP1, ARHGAP26, ARHGAP27, ARHGAP28, ARRB1, ASB9, ASGR1, ASRGL1, ATF6, ATP2B4, ATP5MC3, BBX, CALCRL, CASP12, CCM2L, CD109, CD200, GPRASP3, TMEM273

Column: pgen.1007826.s016.xlsx-Sheet1-CD34
Genes (29): CD36, CD40, CDC42BPA, CDCA7, CDK1, CDO1, CEP112, CEP68, CFLAR, CHN2, CHST1, CHST11, CHST15, CHSY1, CLDN5, CLEC1A, CLU, CMTM7, COBLL1, COL21A1, CRYL1, CTNNB1, CYP2U1, CYYR1, DACH1, DCHS1, DIPK2B, DLGAP5, DLL4

Column: pgen.1007826.s016.xlsx-Sheet1-DOCK4
Genes (29): DPY19L1, DUT, E2F8, ECHDC3, EFCAB14, ENPP2, EPHB1, EPHX4, ESM1, ETS2, FABP5, FAM124B, FGD5, FHL1, FLT1, FLT4, FNIP2, FOXN3, FRMD3, FRMD4B, GAB3, GALNT12, GALNT15, GDF3, GDPD5, GIMAP2, GIMAP4, PABIR2, SACK1D

Column: pgen.1007826.s016.xlsx-Sheet1-GIMAP7
Genes (28): ADGRF5, ADGRG1, CILK1, GIMAP8, GIPC2, GLS, GMFG, GOLPH3L, GPR160, GPR4, GSAP, GUCY1A1, H1-0, HAPLN3, HELZ, HES1, HOXD1, HSPG2, HYAL2, ID2, IL13RA1, IL33, ING3, INO80C, ITFG1, ITGA10, ITGA6, PLAAT1

Column: pgen.1007826.s016.xlsx-Sheet1-JAG2
Genes (29): KALRN, KCNC4, KCNE3, KCTD15, KIAA1549, KIT, KLF12, KLHL3, KLRG1, KSR2, LAMA5, LAMP3, LDB2, LIMCH1, LIMD1, LIMS1, LMBR1, LMNB1, LMO2, LPAR6, LRRC1, LRRC32, LYN, LYVE1, MAGI1, MAP2K6, MBTD1, MCAM, RIC1

Column: pgen.1007826.s016.xlsx-Sheet1-MEF2C
Genes (29): METTL14, MGAT4A, MIS18BP1, MLIP, MMRN2, MPZL2, MS4A6A, MYCT1, MYO10, MYO5C, MYO6, MYZAP, NADK2, NAV1, NDFIP2, NEDD9, NEK3, NFATC2, NFIB, NOTCH4, NR1D2, NRG3, OCLN, PALD1, PAM, PARP12, PCBD1, PCMTD1, PCMTD2

Column: pgen.1007826.s016.xlsx-Sheet1-PDE2A
Genes (29): OBI1, PDE4B, PDK3, PGM2, PIK3CG, PKP4, PLEKHG1, PLXNA2, PMEPA1, POPDC3, PPP1R16B, PPP6C, PRKCH, PSKH1, PTPRE, QKI, QPCT, RALGAPA2, RAPGEF3, RAPGEF4, RAPGEF5, RAPGEF6, RASGRP3, RASSF2, RBM17, REPIN1, RHOJ, RNF144B, ROBO4

Column: pgen.1007826.s016.xlsx-Sheet1-ROCK2
Genes (29): RPIA, RPRD1A, RPS6KA2, RRM2, SEPTIN11, SERPINB1, SETBP1, SH2D3C, SH3BGRL2, SH3RF1, SHANK3, SHROOM4, SIRPB2, SKIL, SLC16A1, SLC18B1, SLC22A23, SLC27A3, SLC44A5, SLC46A3, SLC6A4, SMAD1, SNCAIP, SNRK, SOCS2, SOCS3, SORBS2, SOX18, SPNS2

Column: pgen.1007826.s016.xlsx-Sheet1-SPTSSA
Genes (29): CEMIP2, SQOR, STAB1, STC1, STEAP1, STIM2, STK4, STOM, STYK1, SUPT7L, TCF12, TCF4, TFEC, TFPI, TGFBR3, THBS1, TIE1, TIMP3, TMCC1, TMCC3, TMEM106C, TMEM140, TMEM245, TMEM255B, TMX4, TNRC6B, TRIM69, TRIP12, TRPS1

Column: pgen.1007826.s016.xlsx-Sheet1-TSHZ1
Genes (22): TSPAN18, TSPYL5, TTC32, UBL3, USP48, USP9X, VASH1, VWF, WSB1, WWP1, YPEL1, ZBTB10, ZBTB16, ZBTB18, ZDHHC21, ZFP36L2, ZMAT1, ZMAT3, ZNF32, ZNF438, ZNF467, ZNF706

Column: pgen.1007826.s019.xlsx-Sheet1-Gene
Caption: mRNA was used as an internal control. A list of primers is described in **S5 Table**  List of primers for qPCR.(XLSX)  Click here for additional data file
Genes (11): ACTA2, CDH5, COL1A1, ERG, FLI1, PECAM1, PIK3R2, PPIA, SNAI2, TAGLN, TWIST2

Column: pgen.1007826.s021.xlsx-Fig_1-Unnamed_2; pgen.1007826.s021.xlsx-S1_Fig-Unnamed_2
Caption: expression more than siERG or siFLI1 alone. Finally, 293 candidate genes were commonly listed (**S7A Fig**)  Numerical data underlying graphs in the manuscript.(XLSX)  Click here for additional data file
Genes (8): ACTA2, CDH5, COL1A1, ERG, FLI1, PECAM1, SNAI2, TAGLN

Column: pgen.1007826.s021.xlsx-Fig_4-Unnamed_2; pgen.1007826.s021.xlsx-S9_Fig-Unnamed_2
Genes (6): ACTA2, CDH5, COL1A1, PECAM1, SNAI2, TAGLN

Column: pgen.1007826.s021.xlsx-Fig_6-Unnamed_3
Genes (6): ACTA2, COL1A1, ERG, FLI1, SNAI2, TAGLN

Column: pgen.1007826.s021.xlsx-S13_Fig-Unnamed_2
Genes (8): ACTA2, CDH5, COL1A1, PECAM1, PIK3R2, SNAI2, TAGLN, TWIST2
